Paper: PMC9896735
Gene lists read by software from the paper's tables and supplementary files (Rummagene). Names were converted to human gene symbols, whatever the organism studied; row order is not kept.

Column: 13048_2023_1114_MOESM2_ESM.xlsx-Supp_Table_3-Unnamed_1
Caption: Progesterone secretion (Fig. **1**)  Additional file 2: Supplementary Table 1. Comparisons of the effect on progesterone (A) and oestradiol (B) secretion between conditions, including the p-values for all the multiple comparisons of the post-hoc test that followed the ANOVA. * indicates a significant difference and # indicates a tendency. Supplementary Table 2. Total number of reads for each sample. Six biological replicates of ovine granulosa cells were sequences per experimental conditions (Control, 50 µM BPA, 50 µM BPS, 10 µM G1), after 1h of treatment. This analysis generated an average of 23.7 ± 0.5 million reads per sample, and 73.7 ± 0.2 % of the reads were uniquely aligned with the sheep reference genome (Oar_rambouillet_v1.0, chromosomes). Supplementary Table 3. Differentially expressed genes (adjusted p-value ≤ 0.05) between the four comparisons: control versus bisphenol A (BPA), control versus bisphenol S (BPS), BPA versus BPS and G1 versus control. Six biological replicates of ovine granulosa cells were sequenced per experimental conditions (Control, 50 µM BPA, 50 µM BPS, 10 µM G1), after 1h of treatment. Supplementary Table 4. Hierarchical list of differentially expressed genes in the heatmap presented in Figure 2B. Supplementary Table 5. Functional analysis of ovine granulosa cells differentially expressed genes. Functional clusters using hierarchical clustering based on Wang’s semantic similarity between GO terms respecting GO and Ward’s criterion were performed using the ViSEAGO package. Supplementary Table 6. The main biological processes of differentially expressed genes (DEG) after treatment with bisphenol A (BPA) or bisphenol S (BPS). After 1 hour of treatment, in the presence or absence (control) of BPA or BPS at 50 μM, GC (6 replicates / condition) were an RNA-seq analysis made it possible to obtain a list of differential expression genes. Biological processes from gene ontology (GO; p ≤ 0.01) terms was obtained using ViSEAGO. The table shows the 20 GO, corresponding to biological functions, the most disturbed by BPA or BPS. The logarithmic threshold p-value was set at 2, corresponding to a p-value of 0.01. Supplementary Table 7. A Comparison of gene expression at a given culture time between treatments. Gene expression is presented as mean ± SEM and normalized to the control at 12 h (different letters indicate a significant difference between treatments)
Genes (273): ABCG1, ACKR3, ACTRT3, ADRB1, AKAP10, AKAP12, AKTIP, AMIGO2, AMOTL2, ANKRA2, ANKRD1, AP4S1, ARID3A, ARID3B, ARL4A, ARL4C, ARRDC3, ARRDC4, ASB11, ASIC3, ATF3, ATF4, ATP1A2, ATP1B4, ATP6V1C2, ATP7B, ATXN2, BAMBI, BCL6, BRF2, C6orf52, CCDC163, CCDC3, CCL22, CCN1, CCN2, CCNP, CCR5, CD83, CDC42EP3, CDC42SE1, CDR2L, CHAC1, CITED2, CKAP2L, CLCF1, CMKLR1, COL8A1, COPZ1, CPEB3, CREB5, CRYGS, CSTF2T, CXCR4, CYP1B1, DDIT4, DDX55, DENND2C, DHCR24, DNAJB9, DUS4L, DUSP2, DUSP7, ECE1, EEIG1, EGR3, ENC1, ENTREP1, ERAS, ERMARD, ERRFI1, ETS2, F3, FAM20A, FAM217A, FBXO4, FITM2, FOSL1, FOXP2, FRAS1, FRAT2, FURIN, GADD45A, GADD45B, GEM, GGA3, GLDN, GNB3, GPR171, GPR18, GPR183, GTF3C2, H1-0, HAS2, HBEGF, HERPUD1, HES1, HJURP, HMGB2, HPCAL4, HYKK, ID3, IFFO2, IFRD1, IL1A, IL33, ING2, IQCF1, JAK3, JUN, KCNF1, KDM6B, KLB, KLF10, KLF11, KLF9, KLHL11, KLHL21, KLHL31, KRTCAP3, LIF, LOXL4, LPCAT1, LRATD1, LSMEM1, LZTS1, MAGIX, MAP1A, MAP3K14, MARCHF11, MARK2, MASP2, MAT2A, MCL1, MEFV, MFSD12, MID1IP1, MMP16, MSS51, MT-CYB, MVD, MXRA7, MYADM, MYLIP, NAB2, NECAB2, NFATC2, NFIC, NFIL3, NFKBID, NOTCH1, NPTXR, NR4A1, NR4A2, NR4A3, NUP210L, ODC1, OSBPL5, OSM, OSR2, OVGP1, PDE4B, PDGFB, PDK4, PERM1, PFKFB3, PHF13, PHF19, PHLDB1, PIGH, PIM1, PLEKHG2, PLEKHO2, PLK3, PLXNA2, PNRC1, POLG2, PPIF, PPP1R18, PPP1R3B, PPP1R3C, PPP1R9B, PRDM8, PRKAG3, PRMT2IP, PRP4K, PSD4, PSTK, RABEPK, RALGDS, RARA, RASL11B, RASSF5, RASSF7, RGS1, RGS16, RGS3, RHOB, RIMOC1, RIN2, RIN3, RPL21, RPP40, RRAGB, S1PR3, SALL2, SAP30, SCG3, SCG5, SCRG1, SDHAF4, SDS, SEPTIN8, SERPINB2, SERPINC1, SERPINE1, SETMAR, SGMS2, SH2D1B, SH3GL1, SIK1, SIX4, SLC18B1, SLC1A5, SLC22A16, SLC25A30, SLC2A3, SLC39A2, SLC39A8, SLC3A2, SLC44A2, SLC7A5, SNN, SOX15, SPATA7, SPRY2, SQLE, SREBF1, SRF, SSH3, STAC3, STAR, TADA1, TAGLN, TAGLN3, TARDBP, TCF21, TEAD3, TEX30, THBD, THOC1, TIA1, TIPARP, TIPIN, TNF, TRHDE, TRIB1, TUBB, TUBB2B, TXNIP, UBC, VAX1, VCL, ZBED6, ZBTB7A, ZFAT, ZFP69, ZNF207, ZNF404, ZNF582, ZNF773, ZSCAN2, ZSCAN25

Column: 13048_2023_1114_MOESM2_ESM.xlsx-Supp_Table_4-Unnamed_1
Genes (255): ABCG1, ACKR3, ADRB1, AKAP10, AKAP12, AKTIP, AMOTL2, ANKRA2, ANKRD1, AP4S1, ARID3A, ARID3B, ARL4A, ARL4C, ARRDC3, ARRDC4, ASB11, ASIC3, ATP1A2, ATP7B, ATXN2, BAMBI, BCL6, BRF2, C6orf52, CCDC163, CCDC3, CCL22, CCN1, CCN2, CCNP, CCR5, CD83, CDC42EP3, CDC42SE1, CDR2L, CHAC1, CITED2, CKAP2L, CLCF1, CMKLR1, COL8A1, COPZ1, CPEB3, CREB5, CRYGS, CSTF2T, CXCR4, CYP1B1, DDIT4, DDX55, DENND2C, DHCR24, DNAJB9, DUS4L, DUSP2, ECE1, EEIG1, EGR3, ENC1, ENTREP1, ERAS, ERMARD, ERRFI1, ETS2, F3, FAM20A, FAM217A, FBXO4, FITM2, FOSL1, FOXP2, FRAS1, FRAT2, FURIN, GADD45A, GADD45B, GGA3, GLDN, GNB3, GPR171, GPR18, GPR183, GTF3C2, H1-0, HAS2, HBEGF, HERPUD1, HES1, HMGB2, HPCAL4, HYKK, ID3, IFFO2, IFRD1, IL1A, IL33, ING2, IQCF1, JAK3, JUN, KCNF1, KDM6B, KLB, KLF10, KLF11, KLF9, KLHL11, KLHL21, KLHL31, KRTCAP3, LIF, LOXL4, LPCAT1, LRATD1, LSMEM1, LZTS1, MAGIX, MAP1A, MAP3K14, MARCHF11, MARK2, MASP2, MAT2A, MCL1, MEFV, MFSD12, MID1IP1, MMP16, MT-CYB, MVD, MXRA7, MYADM, MYLIP, NAB2, NECAB2, NFATC2, NFIC, NFIL3, NFKBID, NOTCH1, NPTXR, NR4A1, NR4A2, NR4A3, NUP210L, ODC1, OSBPL5, OSM, OSR2, OVGP1, PDE4B, PDGFB, PDK4, PERM1, PFKFB3, PHF13, PHF19, PHLDB1, PIGH, PLEKHG2, PLEKHO2, PLK3, PLXNA2, PNRC1, POLG2, PPIF, PPP1R18, PPP1R3B, PPP1R3C, PPP1R9B, PRKAG3, PRMT2IP, PRP4K, PSD4, PSTK, RABEPK, RALGDS, RARA, RASL11B, RASSF5, RASSF7, RGS1, RGS16, RGS3, RHOB, RIMOC1, RIN2, RIN3, RPP40, RRAGB, S1PR3, SALL2, SAP30, SCG3, SCRG1, SDHAF4, SDS, SEPTIN8, SERPINB2, SERPINC1, SERPINE1, SETMAR, SGMS2, SH2D1B, SH3GL1, SIK1, SIX4, SLC18B1, SLC1A5, SLC22A16, SLC25A30, SLC2A3, SLC39A2, SLC39A8, SLC3A2, SLC44A2, SLC7A5, SNN, SOX15, SPATA7, SPRY2, SQLE, SREBF1, SRF, SSH3, STAC3, STAR, TADA1, TAGLN3, TARDBP, TEAD3, TEX30, THBD, THOC1, TIA1, TIPIN, TNF, TRHDE, TUBB, TUBB2B, TXNIP, UBC, VAX1, VCL, ZBED6, ZBTB7A, ZFAT, ZFP69, ZNF207, ZNF404, ZNF582, ZNF773, ZSCAN2, ZSCAN25

Column: 13048_2023_1114_MOESM2_ESM.xlsx-Supp_Table_7-Unnamed_0
Genes (12): ARRDC4, CHAC1, EGR3, JUN, KLF10, KLF11, KLF9, LIF, LSMEM1, NOTCH1, NR4A1, TXNIP

Column: 13048_2023_Article_1114.nxml--Abbrev
Caption: genes, which were reported as differentially expressed by RNA-seq (absolute fold change [|FC|] > **1**)  Ovine oligonucleotide primer sequences used in this studyACTBARRDC4CHAC1EGR3JUNKLF9KLF10KLF11LIFLSMEM1NOTCH1NR4A1RPL19TXNIP
Genes (14): ACTB, ARRDC4, CHAC1, EGR3, JUN, KLF10, KLF11, KLF9, LIF, LSMEM1, NOTCH1, NR4A1, RPL19, TXNIP
